Gene lists read by software from the paper's tables and supplementary files (Rummagene). Names were converted to human gene symbols, whatever the organism studied; row order is not kept.

Genes (24): ABCB11, ACBD3, CCDC142, CCND1, CDKN1C, CHD4, CMPK1, CRK, E2F3, FTH1, HMGB1, HOXB8, HS1BP3, MAT2A, MED28, MUC1, PKIA, PLXDC2, PRKAR2A, PURB, REL, RTN2, UGDH, ZBTB20
Column: 13293_2024_588_MOESM3_ESM.xlsx-male_blood-Unnamed_12

Genes (24): ACVR1B, AKT1, ALDOA, ATP1A3, CSRP1, DDR2, DMXL1, GTF2B, GTF3C1, HSDL2, IKZF4, KIF1C, MAPK1, PIK3R1, PPP1R11, PTGS1, RNF149, STAT2, TMC5, TMEM25, TPM4, USP46, ZBTB39, ZMAT3
Column: 13293_2024_588_MOESM3_ESM.xlsx-male_blood-Unnamed_13

Genes (24): DIAPH1, EIF2S3, EPB41L1, IGF2R, IKBKB, IRAK1, ITGA5, LYPLA2, MAP4K2, MAPK3, NEK6, P4HA1, PALS1, POLQ, RASA1, REL, RNASEH2B, RSPO3, SAMD4A, TERF2, TGFB2, TPI1, ZEB2, ZNF644
Column: 13293_2024_588_MOESM3_ESM.xlsx-male_blood-Unnamed_14

Genes (24): ANKRD52, ANXA5, APP, ARHGEF2, BCL2L2, C1orf198, CCDC25, CDKN1A, CYTH1, EIF4EBP2, F2, FPGS, GIGYF1, PDLIM7, PFN1, PNRC1, SC5D, SIX1, SLC30A7, SSU72, TGFB2, TNPO1, XRRA1, ZCCHC14
Column: 13293_2024_588_MOESM3_ESM.xlsx-male_blood-Unnamed_15

Genes (24): ADO, ANXA6, C11orf58, CNOT6, COPS7B, CTSA, EN2, FPR1, GPRC5C, HMGA1, HNRNPK, MKNK2, NRXN3, POFUT4, PPM1F, RAB21, TNRC6B, TPM3, TTC8, UGP2, VEGFA, VHL, XPC, ZNF281
Column: 13293_2024_588_MOESM3_ESM.xlsx-male_blood-Unnamed_16

Genes (23): AR, BTG2, CAV1, CLXN, DNA2, DNAAF9, DYRK2, EZR, FOXJ3, FOXO3, GJB1, GLO1, GPS1, MYH9, NUCKS1, PPP2R1A, RASA1, RBM8A, SCAMP2, SF3B3, SH2B3, SPRYD3, TRAF1
Column: 13293_2024_588_MOESM3_ESM.xlsx-male_blood-Unnamed_17

Genes (24): ACVR2A, AGO3, ARHGDIA, ATXN1, CA5B, CLDN12, COG6, FIBCD1, GPS1, HOXA13, HSPA1B, KRT7, MFSD1, MLXIP, MMP16, MYC, NNT, PODXL, RPS7, RRP7A, SP1, TNPO1, YWHAE, ZNF704
Column: 13293_2024_588_MOESM3_ESM.xlsx-male_blood-Unnamed_18

Genes (23): AGO1, BAK1, CAD, DIAPH1, DNAJA3, E2F2, EIF4H, GSR, HSPA4, IBA57, KDM6B, LBR, MASTL, MRTO4, MYRF, PARP12, RTKN, SFPQ, SIRT1, TEX22, TMEM59, TRIM58, ZBTB7B
Column: 13293_2024_588_MOESM3_ESM.xlsx-male_blood-Unnamed_19

Genes (24): ABCA12, ABCF2, BIVM, C1D, CAPZB, CDX2, CHST15, CREB3L2, DIAPH1, E2F3, EZH2, FPR1, GNAS, MDM2, MINK1, MYC, NDST1, NFYA, NME4, POC1B-GALNT4, POLA2, SOCS1, TOX2, TPST2
Column: 13293_2024_588_MOESM3_ESM.xlsx-male_blood-Unnamed_20

Genes (23): AMOTL2, ANKRD52, BHLHE40, CDK6, COL4A1, EHD4, ENTPD1, FHDC1, FHIP1A, FKBP5, FNDC3B, FURIN, HIF1A, IFNAR1, MKNK2, MPRIP, PDIA3, RAP2B, SEMA4B, SIX6, SYNCRIP, VANGL2, ZRANB1
Column: 13293_2024_588_MOESM3_ESM.xlsx-male_blood-Unnamed_21

Genes (24): AEN, CIB2, CLDN4, CREG1, ENAH, ENTPD4, FYCO1, GALNT4, GSPT1, HNRNPA1, HNRNPL, KDELR2, KLHL27, NRAS, NUFIP2, PIK3C2B, PPP2R1B, PTGS2, QPCTL, REST, TDG, TLK2, TMEM74B, ZC3H12C
Column: 13293_2024_588_MOESM3_ESM.xlsx-male_blood-Unnamed_22

Genes (23): AKR1B10, CPEB4, ETS1, EVC, GARRE1, GATAD2B, GINS3, HNRNPU, HSPA1B, KCND3, LETMD1, LRRFIP1, NAA20, NDST3, NFATC2IP, NTRK3, PRKAA2, PRKAG1, SMC2, TGFBR2, TP53INP1, TSR2, WNK3
Column: 13293_2024_588_MOESM3_ESM.xlsx-male_blood-Unnamed_23

Genes (24): ABLIM1, ATG9A, CBX2, CTSC, EGFR, ENPP5, FNDC4, FOXO3, FUS, HSP90AB1, L2HGDH, MAPK1, NCKAP1, NFATC1, NUP98, PKIA, SLC24A4, SLC6A1, SLC7A11, STT3A, TNK2, TUBD1, UBA2, ZNF551
Column: 13293_2024_588_MOESM3_ESM.xlsx-male_blood-Unnamed_24

Genes (24): B4GALT1, BCL2L1, CDH1, CFAP77, CHD3, CLSTN1, EHD1, FADS1, FUT1, KLHL15, LAMB1, MAP2K1, MAP4, MAPK6, NAV1, PDE3A, PRR14, REL, SETD7, SLC2A1, SLC35F6, SMAD5, ZNF551, ZNF622
Column: 13293_2024_588_MOESM3_ESM.xlsx-male_blood-Unnamed_25

Genes (23): AHNAK, ASB6, BAZ2A, CSTF3, DHX57, ESR1, GLG1, GOLGA8A, IFRD2, JAG1, KDM6B, LBR, LMNB2, MCC, MKI67, NXPE3, PKM, RAN, RHOC, RPS6, SATB2, YIPF4, YOD1
Column: 13293_2024_588_MOESM3_ESM.xlsx-male_blood-Unnamed_26

Genes (24): CDC42EP4, CDKN1A, CLIP1, CTC1, CTSA, DSC2, GRM1, GTF3C6, HPSE, IGSF8, LDLR, MAPKAP1, NDUFA1, PTBP1, RPL36A-HNRNPH2, RTN2, SHMT1, SOD2, TNPO3, TRPM6, TXLNG, YBX1, ZNF251, ZNF354B
Column: 13293_2024_588_MOESM3_ESM.xlsx-male_blood-Unnamed_27

Genes (24): ABL2, ADAM9, ADIPOR2, ATP5PB, BACH2, BOD1, BRSK1, CABP7, HNRNPA1L2, LIPA, MEGF8, NDUFV3, OAZ1, RHEBL1, RPL4, RRP7A, SNRPB2, SNRPD3, SREBF1, TGFBR1, TMEM41B, VEGFA, ZNF385A, ZYG11B
Column: 13293_2024_588_MOESM3_ESM.xlsx-male_blood-Unnamed_28

Genes (24): ARL8A, ATAD2, CD44, CMIP, DUSP2, EIF4G1, FAT4, GK5, H4C14, HMGCLL1, LLGL1, MAP3K7, NFKB1, NIN, NXPE3, PKM, RAB11FIP4, SLC9A1, SPTBN2, TBX15, TNFAIP2, XIAP, ZNF585B, ZNF704
Column: 13293_2024_588_MOESM3_ESM.xlsx-male_blood-Unnamed_29

Genes (24): ADAMTS13, ARL3, CPS1, DSEL, DYNC2H1, EGLN3, FAM3C, GATA6, H4C15, ICAM5, MKNK2, MLH1, NFASC, NRGN, POLR2I, PRC1, SEMA4C, SMCR8, STAMBPL1, TBCA, TMSB4X, TRAPPC10, URM1, XPC
Column: 13293_2024_588_MOESM3_ESM.xlsx-male_blood-Unnamed_30

Genes (24): BMPR1A, CCT3, JUND, KLF10, MRPL17, MTHFD1, ORAI2, PTPRJ, RAB3IP, ROBO1, SEPTIN8, SLC16A10, TLE3, TMEM88, TPI1, TRAF3, TRIM67, TSPAN15, UBR7, WNK1, XRCC2, YRDC, ZC3H12C, ZNF785
Column: 13293_2024_588_MOESM3_ESM.xlsx-male_blood-Unnamed_31

Genes (23): CAPZA2, CXCL10, G3BP1, KXD1, MINK1, MTNAP1, MYBPC1, NIPAL1, PLEKHG2, POLR2C, PTP4A1, RAD51, SP1, TMEM169, TSPAN6, TSPYL1, UBXN2B, VASP, VAV3, VPS37B, YOD1, ZNF207, ZNF35
Column: 13293_2024_588_MOESM3_ESM.xlsx-male_blood-Unnamed_32

Genes (23): ALG9, BTG2, CAV2, DDR1, DHX33, EIF1AD, FAM107A, FBXO46, GARIN1A, HMGA2, KHSRP, KMT2D, LRRC2, OMA1, PRKCA, PSMB9, RPL5, SLC11A2, TPR, XPO1, ZBTB20, ZBTB47, ZNF175
Column: 13293_2024_588_MOESM3_ESM.xlsx-male_blood-Unnamed_33

Genes (23): ADCY6, ARMC7, C22orf39, CAAP1, CEACAM5, EFNA5, IL1RN, IRS2, KCTD7, MOG, NTSR1, PEA15, PSMG1, RPS2, RXRA, SERPINH1, SLC39A7, SNRNP70, SYAP1, TMEM184A, YWHAH, ZSWIM6, ZYX
Column: 13293_2024_588_MOESM3_ESM.xlsx-male_blood-Unnamed_34

Genes (23): ACTC1, ADAMTS1, CDH2, CEP19, CLDN1, CTSF, EGFR, GPR157, IER3, MRPS18A, MTFR1L, OLR1, PCTP, PRRC2A, RAB11B, RBM27, SCD, SGPL1, SLC31A1, SNTA1, SNX18, ZNF208, ZNF621
Column: 13293_2024_588_MOESM3_ESM.xlsx-male_blood-Unnamed_35

Genes (23): ACTN4, ANKRD33B, BCL10, C2orf72, CDK9, CPM, EDC3, FAM193A, FURIN, HRH4, LAD1, LSM4, MDC1, MED22, PEX16, PHF21B, PIGS, REEP5, RUNX1T1, SFRP1, TGFB2, TRAF6, ZYG11A
Column: 13293_2024_588_MOESM3_ESM.xlsx-male_blood-Unnamed_36

Genes (23): ASB6, ATXN1, CHD9, CTNS, DEK, E2F2, ECE2, LHFPL2, MBD6, ODF2L, PCCB, RCC1, RIMS3, SESN2, SMARCE1, STK10, SWAP70, TAF7, TIPE1, TM4SF19, UBE4A, XRCC6, ZFHX3
Column: 13293_2024_588_MOESM3_ESM.xlsx-male_blood-Unnamed_37

Genes (23): ARSD, B2M, BRAP, CDK16, CLTC, DDX19B, DHODH, F11R, GPR75, KLHL32, KREMEN1, MED16, PIGQ, PKM, PRDM1, PROSER1, SEMA3B, SUGT1, TAMALIN, TAPBP, TSC22D2, UBA2, ZFP91
Column: 13293_2024_588_MOESM3_ESM.xlsx-male_blood-Unnamed_38

Genes (23): BAAT, CCR7, CDK13, CTNND1, DCAF7, FOSL1, LSM4, NUDT3, PCGF3, PON1, RAF1, RGP1, SCRG1, SGSH, SIGLEC9, SLC26A2, SLC39A7, SLC67A2, TMEM200A, TNK2, UBTF, WDR26, ZBTB39
Column: 13293_2024_588_MOESM3_ESM.xlsx-male_blood-Unnamed_39

Genes (23): ACVR1, ANAPC16, CALM1, CSNK2A1, EDEM3, F2, ITGBL1, LIF, LMTK2, MON1B, NLGN1, NQO2, ORAI2, PODXL, PPP1R1A, PXMP4, SEMA4D, SPTLC1, TUSC3, UBE2G2, UGCG, WASF2, ZNF618
Column: 13293_2024_588_MOESM3_ESM.xlsx-male_blood-Unnamed_40

Genes (23): ANP32A, CANT1, CAPZA1, CDK4, COX6C, CRH, DDX3X, EFHD1, FCAR, HRNR, KCTD12, MDC1, MTHFD2, NPTXR, NPY4R, NUP214, POLR3K, PRMT3, RAPGEF3, REST, STAG2, THSD7A, ZBTB46
Column: 13293_2024_588_MOESM3_ESM.xlsx-male_blood-Unnamed_41

Genes (23): AKAP8, BRD4, CCBE1, COPS3, CTHRC1, FKTN, FTSJ3, GNAS, HDAC4, HNRNPA0, KIF3B, PDGFD, PRICKLE1, RPL12, SCARB2, SEMA4D, SLC26A2, SLC27A4, TAF13, TAF15, TMEM9B, ZNF703, ZNF749
Column: 13293_2024_588_MOESM3_ESM.xlsx-male_blood-Unnamed_42

Genes (23): AGAP1, CBX4, CD47, EDN1, ERP29, FBXL13, FDFT1, GDAP1L1, GLRX3, GNB2, HIF1A, KCNE4, KCNK10, KLHL15, LRRC8B, PAK4, PIAS2, POPDC1, SARM1, SCUBE3, SELPLG, SLC35G1, TP53INP1
Column: 13293_2024_588_MOESM3_ESM.xlsx-male_blood-Unnamed_43

Genes (23): AFG2A, ANTXR2, ATF7IP, ATP1B4, BASP1, CAMKV, CTC1, DNAJA3, EFHB, ETS1, ETS2, FGF2, HNRNPA1, HNRNPUL1, KLF6, MAN1A2, PHF8, POFUT1, RILPL1, SRSF3, TBKBP1, TET1, TRPS1
Column: 13293_2024_588_MOESM3_ESM.xlsx-male_blood-Unnamed_44

Genes (23): ACTR3, ARHGEF2, BLOC1S3, CNNM4, CRK, CTC1, EID2, EXTL3, FOXE1, FRMD6, IPO7, JAG1, KLF13, LRRC27, NANOS1, NUP160, PDCD11, PUS1, SF3B3, SLC35E1, SNRPD3, TNC, ZNF25
Column: 13293_2024_588_MOESM3_ESM.xlsx-male_blood-Unnamed_45

Genes (23): ABI2, AKT1, APOL6, CSE1L, DCUN1D3, FPR1, GSK3B, HID1, IGFBP5, INTS5, MAZ, OR7D2, POFUT1, RPL18A, SLC25A44, SORD, SRRM2, TGOLN2, TNPO3, TRUB2, TXNIP, XRCC6, ZDHHC18
Column: 13293_2024_588_MOESM3_ESM.xlsx-male_blood-Unnamed_46

Genes (23): BHLHE22, CAMKK2, CD55, CENPI, CKS1B, CNNM4, CPEB3, CYP27C1, GDPD5, HK2, NR3C2, RABGAP1, SCAMP2, SDE2, SET, SGPP2, SLC38A1, SMAD2, TERF1, TMEM170A, TNPO2, UFD1, YY2
Column: 13293_2024_588_MOESM3_ESM.xlsx-male_blood-Unnamed_47

Genes (23): DHODH, ERBB2, ERBB4, FEM1B, FUT9, GFOD2, HSPA5, HSPA6, JAK2, KDSR, KLF10, LPCAT3, MSI2, MYCL, PEX5L, PHIP, SACK1F, SAMD4A, SUN2, TMOD2, VGLL2, ZBTB34, ZNF286A
Column: 13293_2024_588_MOESM3_ESM.xlsx-male_blood-Unnamed_48

Genes (23): CNIH1, E2F1, GDE1, GLO1, GMEB2, GOLGA8B, GSR, ITGA3, ITPKB, KLF4, MAP3K2, MELTF, NEGR1, PARVB, PMEPA1, RBL2, SLC35D1, TACC2, TOMM40, TPR, URM1, ZNF285, ZNF813
Column: 13293_2024_588_MOESM3_ESM.xlsx-male_blood-Unnamed_49

Genes (23): A4GALT, CCDC80, CTDSP1, CTNNBIP1, ELAVL1, GPAT4, GSE1, GTF2H2, HS3ST1, IVNS1ABP, JUNB, KY, MSH6, RPL13, SEC24A, SLX4IP, TNPO2, TOR1B, TOR2A, TSPAN14, UBB, ZNF525, ZNF608
Column: 13293_2024_588_MOESM3_ESM.xlsx-male_blood-Unnamed_50

Genes (23): AHNAK, ANKFY1, ANKRD33B, CAPRIN2, CDCA3, CMPK2, CYCS, FOXH1, GRK5, HNRNPA1, HOXA10, NFIA, PRRC2C, RANBP10, SCD, SERINC3, SMAD2, SMAD3, STAT3, TCERG1, TMEM250, VEGFC, ZFPM1
Column: 13293_2024_588_MOESM3_ESM.xlsx-male_blood-Unnamed_51

Genes (23): ABL2, AQR, ARF3, ATG9A, B3GNT5, BCL11B, CFAP410, CLASP1, DNAJC10, FAM168B, LRPAP1, MCL1, MMP1, PNRC1, RRN3, SLC5A3, SMAD4, SP110, TRPV1, XKR7, YWHAQ, ZNF177, ZNF670
Column: 13293_2024_588_MOESM3_ESM.xlsx-male_blood-Unnamed_52

Genes (23): AP1S3, COPS6, DHX40, DYM, EPC1, FHIP1B, HASPIN, HES2, KLHL27, LARP1, LATS2, MAP3K20, MECP2, PLEKHO2, PRXL2A, SEC61A2, SLC9A1, SMAD3, STAT1, VPS51, XRCC2, ZCCHC14, ZNF264
Column: 13293_2024_588_MOESM3_ESM.xlsx-male_blood-Unnamed_53

Genes (22): ACVR1C, ADAM17, CBX6, CD34, EIF1AD, HOXA5, ITGA2, KBTBD7, KIAA1217, MAP3K9, MARCHF9, MAT2A, PPP1R12C, RBM4B, SERBP1, SLC25A16, SLC25A28, SPEN, TBL1XR1, THBS1, TUB, UFL1
Column: 13293_2024_588_MOESM3_ESM.xlsx-male_blood-Unnamed_54

Genes (22): ARL6IP1, BLTP1, CDCA7, DDAH1, DDX5, GID8, HIPK3, IRF4, KCNJ6, MAP3K11, MAP3K3, MCAM, NACC2, NDEL1, PPP2CA, SAR1A, SCARB2, SLC7A5, SRRM2, TMEM259, UBE2M, ZNF431
Column: 13293_2024_588_MOESM3_ESM.xlsx-male_blood-Unnamed_55

Genes (23): ABCC1, ANKRD52, CAND1, CHAF1B, CRK, DDX6, DSTYK, ECSIT, GRWD1, LCP1, LRP10, LSAMP, MKLN1, NIN, NTN1, QRSL1, RGS11, RRP12, SPIN4, STX2, TAOK1, TMEM126A, TMEM201
Column: 13293_2024_588_MOESM3_ESM.xlsx-male_blood-Unnamed_56

Genes (23): AKR7A2, ANKRD17, BLOC1S2, CEP63, CNOT6, CSNK2A1, CXCL12, DCTN5, HOOK3, HS6ST1, LZTS2, MED1, MED13L, MKI67, MKLN1, MUC4, NAB2, NECAP2, NFE2L2, PLGRKT, S100A16, SH3PXD2A, TNPO2
Column: 13293_2024_588_MOESM3_ESM.xlsx-male_blood-Unnamed_57

Genes (23): ACTB, ADNP, APPL1, ARID3A, BDNF, CARD11, CYB5R3, DUSP2, DVL2, EIF3H, ENO1, ESRP1, KLHL7, N4BP1, NDUFV3, NSF, PDE4D, PEBP1, R3HDM4, RIMS4, SYVN1, TOM1L1, TYRO3
Column: 13293_2024_588_MOESM3_ESM.xlsx-male_blood-Unnamed_58

Genes (23): ACSS1, ADD3, AGFG1, ALG1, ARF1, BACE2, CBX6, CTDSP2, DUSP3, FLII, KLHDC3, LAMC2, LIMD1, LSM10, MAP7D1, NFIC, NPR1, PCBP1, PIK3CD, RNF11, RORB, SYNCRIP, TRPM6
Column: 13293_2024_588_MOESM3_ESM.xlsx-male_blood-Unnamed_59

Genes (23): ANKRD52, AP1G1, C20orf173, CELF1, CYYR1, EDN1, EPCIP, HYOU1, KMT2D, MOAP1, MON1B, NFIA, NFIB, PDE4D, PDLIM3, PEBP1, POLR2F, PPP1R9B, RAD54L2, RFT1, RPL14, SLC2A3, SNAPIN
Column: 13293_2024_588_MOESM3_ESM.xlsx-male_blood-Unnamed_60

Genes (23): ALDH3A1, ATG12, CCDC142, CMTM4, EEF1A1, ERC1, FAM13B, GLCE, HOXA1, MIOX, MTMR14, NAA30, NRIP3, PCCB, PFKP, PSG3, RAB31, SORD, STARD8, STK35, SZRD1, ZEB1, ZNF354B
Column: 13293_2024_588_MOESM3_ESM.xlsx-male_blood-Unnamed_61

Genes (23): ANKRD33B, ARF6, CACUL1, CPSF6, DDX31, DNMT3B, FAM177A1, FAM216B, GMEB2, IL21R, KCNJ2, MEGF9, MKRN1, NUP155, PER1, PLS1, PPP1R37, PSMD9, RSRC1, SIRPA, SLC61A1, SYNGR1, UGGT1
Column: 13293_2024_588_MOESM3_ESM.xlsx-male_blood-Unnamed_62

Genes (23): ANKRD28, BNIP3, BTBD7, BTG2, CNOT12, DLG5, EIF4E, ENO1, GJA1, HNRNPA1L2, MRPS9, MYBL1, PLXDC1, PLXNA2, PRKCB, QSOX1, SESN3, SHROOM4, SUPT16H, TMOD3, VARS2, XRRA1, ZNF107
Column: 13293_2024_588_MOESM3_ESM.xlsx-male_blood-Unnamed_63

Genes (23): ABT1, AKAP11, ANKRD50, BMPR2, DAB2IP, DIRAS1, EIF4EBP1, GCC1, HSP90B1, KLF5, LTA, MAPK1, NDFIP2, PLEKHA7, POLR2E, RPL23, SMARCA2, SRGAP1, SSH2, STK35, THBS1, TRMT5, ZBTB7B
Column: 13293_2024_588_MOESM3_ESM.xlsx-male_blood-Unnamed_64

Genes (23): APAF1, ARL5B, ATXN10, BTG1, CASP7, ESRRA, FAN1, FSTL3, GFM1, GMPPB, KIAA1549, MAP4K4, NUP37, PPIA, PRIMA1, PTPN4, RRN3, SLFN5, SNAI1, SRCAP, WDR82, ZCCHC2, ZNF644
Column: 13293_2024_588_MOESM3_ESM.xlsx-male_blood-Unnamed_65

Genes (23): AKT1S1, ANKRD17, APIP, HOXA11, HOXD1, IGF2BP1, MRPS14, MTOR, NOTCH2, ORMDL3, PAK4, PHIP, PPP1CC, PVR, S1PR1, SLC37A2, SNTB1, SNX12, STARD6, TRIM4, VPS51, WDR33, ZNRF2
Column: 13293_2024_588_MOESM3_ESM.xlsx-male_blood-Unnamed_66

Genes (22): AKNA, ATXN1, C17orf75, CNDP2, DCTN6, DIRAS1, F9, GATAD2A, MKNK2, MYRF, PCOLCE, PGK1, PLCE1, PRKCA, RAC1, SETD5, SH3BP5L, SOX9, SPARC, STARD13, TNRC18, UHMK1
Column: 13293_2024_588_MOESM3_ESM.xlsx-male_blood-Unnamed_67

Genes (22): ATG2B, CD28, DICER1, ERAP2, FCGR3B, HK2, MIDEAS, MIDN, MTFP1, PANK1, PIK3AP1, PRKX, PTPRS, QSER1, SAMD13, SCD, SULT1E1, TYR, UST, VPS53, ZNF395, ZNF460
Column: 13293_2024_588_MOESM3_ESM.xlsx-male_blood-Unnamed_68

Genes (22): BCL2L2, CACNA1E, CDH2, DDX56, FIBP, H4C8, HOXC4, IPPK, KSR2, NXPE3, PDE1B, PURB, RBM41, RNF149, SDC4, SLC16A14, TFDP2, TM9SF3, TMEM127, TPRG1L, TRAPPC2, WASF3
Column: 13293_2024_588_MOESM3_ESM.xlsx-male_blood-Unnamed_69

Genes (21): ASH1L, BCOR, CDKN2AIP, CFTR, CLEC2D, CPAP, ETF1, IFNG, INPPL1, MTDH, NEGR1, NKAP, PRKCSH, RAD51, RNF138, RNF38, SAMD11, SOWAHC, SRSF7, SUGT1, UNG
Column: 13293_2024_588_MOESM3_ESM.xlsx-male_blood-Unnamed_70

Genes (21): AGMAT, AMOT, COL5A1, DCAF10, GIGYF1, GJB7, IP6K1, IRF4, PDCD6IP, PRSS21, RBM3, SLC30A6, SLC6A4, SNX18, TMEM33, TOMM5, TPM4, TRPS1, TUBA4A, VASP, ZNF827
Column: 13293_2024_588_MOESM3_ESM.xlsx-male_blood-Unnamed_71

Genes (21): AXL, CCDC134, DMXL1, ERF, FAM174B, GOSR1, IFI30, KLK2, KRTAP5-9, PNN, RCBTB1, RCC2, RFC2, SFT2D1, SH3D19, SNRPD3, STK25, TBL1XR1, WNT2, ZNF292, ZNF800
Column: 13293_2024_588_MOESM3_ESM.xlsx-male_blood-Unnamed_72

Genes (21): CAPN15, DFFA, DOCK7, EMC1, HOMER2, L2HGDH, LAMB1, MBP, MEF2D, NIPAL1, NUDT3, RREB1, SACK1G, SH2D4A, SLC35A4, SLC6A17, STARD7, STEAP2, VPS53, ZDHHC9, ZNF195
Column: 13293_2024_588_MOESM3_ESM.xlsx-male_blood-Unnamed_73

Genes (21): CDK16, GOSR2, HIF1AN, LACTB, LFNG, LYSMD3, NBPF11, NCAPG, PIM3, PLXND1, PRKDC, RNF170, SCNN1G, SLC1A5, SLC26A2, SON, VIM, ZBTB11, ZNF215, ZNF264, ZNF320
Column: 13293_2024_588_MOESM3_ESM.xlsx-male_blood-Unnamed_74

Genes (21): ACBD7, AZI2, FDPS, FZD4, GPAT4, GRWD1, HBEGF, LIFR, LONRF2, P4HB, PFDN6, PLCB1, POFUT2, PTPN12, RAD21, SLC25A40, SRPK1, TMED4, TMEM200A, TNS1, ZNF772
Column: 13293_2024_588_MOESM3_ESM.xlsx-male_blood-Unnamed_75

Genes (21): ACSS3, ADARB1, AHCYL2, DUSP6, FZD6, JKAMP, LINS1, NFASC, NHP2, NPDC1, RAF1, RALGAPB, RASSF6, RGP1, SLC10A7, SMAD4, SSR1, TSPAN2, UBE2H, ZEB2, ZNF543
Column: 13293_2024_588_MOESM3_ESM.xlsx-male_blood-Unnamed_76

Genes (21): CPLANE2, EIF4E, EXOSC2, FCHO1, JMY, LSM10, MAP4K3, MAT2A, MICB, MSL1, PARP1, PCF11, PDE4B, PPARA, QSOX2, SLC39A13, TACR2, UBE2O, YY1, ZFAND1, ZNF792
Column: 13293_2024_588_MOESM3_ESM.xlsx-male_blood-Unnamed_77

Genes (20): ABCC6, ADAMTS16, API5, ARHGDIA, BBIP1, BECN1, CLXN, EPAS1, ISL2, LMBR1L, MAP3K1, MSANTD3, RNF19B, STRN4, SUSD5, TFAP2B, TMEM151B, TOPORS, TRAPPC13, ZNF711
Column: 13293_2024_588_MOESM3_ESM.xlsx-male_blood-Unnamed_78

Genes (20): ATP1B1, CHN2, DOCK11, ERG, HTR1B, KIF3B, LACTB, LIN7A, MMP11, NSUN7, RPRM, SCAI, SPTSSA, TGFA, TP53INP1, ULK1, WWC2, ZNF154, ZNF451, ZNF7
Column: 13293_2024_588_MOESM3_ESM.xlsx-male_blood-Unnamed_79

Genes (20): ABHD3, ATP7B, BTBD10, DEGS1, DMWD, FLI1, JAK1, KL, LSM8, LZIC, MAPK8IP3, MTCL2, NCLN, NDUFB6, RNF157, SETDB1, SEZ6, SUFU, TOR1AIP1, TXK
Column: 13293_2024_588_MOESM3_ESM.xlsx-male_blood-Unnamed_80

Genes (20): BCAS3, CA12, CDKN1B, DBI, DCAF11, FXN, GAPVD1, ITPKC, MED12L, OXSR1, PC, RACK1, SANBR, SLX4, STK35, TMEM115, TNFRSF10A, URGCP, USP1, ZNF367
Column: 13293_2024_588_MOESM3_ESM.xlsx-male_blood-Unnamed_81

Genes (20): AGO3, AKNA, CCT6A, CD44, CDKL2, CORO2A, FBXL19, FITM2, GMFB, H2BC10, LYRM4, MED6, MRFAP1, PARD6B, PARVB, PDPK1, PRICKLE1, RPTN, TET3, ZNF514
Column: 13293_2024_588_MOESM3_ESM.xlsx-male_blood-Unnamed_82

Genes (19): CDCA4, CEP57, CLDN1, COA4, COMTD1, CTNNB1, GALM, HDAC2, HOXA5, KRT80, NAV2, PCDH10, PGM3, RER1, SPRED2, TMEM132B, TUFT1, YY1, ZNF692
Column: 13293_2024_588_MOESM3_ESM.xlsx-male_blood-Unnamed_83

Genes (19): AEBP2, AMER2, APCDD1, ARL13B, ATF6, CEP128, DDX21, ECI1, HOXA9, MED18, NLK, PHF1, PHF7, PIK3AP1, PIK3CG, SESN1, SMIM12, ZNF236, ZNF664
Column: 13293_2024_588_MOESM3_ESM.xlsx-male_blood-Unnamed_84

Genes (19): ALDH5A1, ARHGEF19, DDB2, GLCCI1, GPR55, IGF1R, IMMP2L, KLB, LSM14B, PLS3, PLXND1, RBM20, RNF152, RPS6KA5, TAF8, TVP23C, TYW3, UFM1, ZFP91
Column: 13293_2024_588_MOESM3_ESM.xlsx-male_blood-Unnamed_85

Genes (19): ADAM17, AIMP1, CDC25A, CKB, DLG4, DNHD1, EMC10, FAM120AOS, ILK, IP6K3, MAPK8, PDE12, POLA2, SPTY2D1, SSPN, SYNE3, TMEM167A, WBP11, ZNF79
Column: 13293_2024_588_MOESM3_ESM.xlsx-male_blood-Unnamed_86

Genes (19): AP3M2, ARL6IP4, ARL6IP6, BCL7A, CNKSR3, DMPK, DNAJC18, EEF1D, HLA-C, IRF8, ITGB8, NUDT5, PIAS2, PTGS1, RNF11, SIX4, SKA1, TRIP10, ZNF483
Column: 13293_2024_588_MOESM3_ESM.xlsx-male_blood-Unnamed_87

Genes (19): ALDH1B1, BAG2, C1R, CCNJ, FAM120AOS, FEM1B, GPR180, GPR78, IRS1, KHDRBS2, KSR1, LATS1, MDGA2, RARA, RNF125, SMAD3, TSC22D3, VGF, ZDHHC24
Column: 13293_2024_588_MOESM3_ESM.xlsx-male_blood-Unnamed_88

Genes (19): ARHGAP35, BAG4, BZW1, CCNJL, CDKN1C, CXorf38, DCP2, EPHA4, IHH, MED25, RIT1, RND1, RPL35, SMAD4, SPRED1, SSH3, TRIM67, TUBB, ZNF516
Column: 13293_2024_588_MOESM3_ESM.xlsx-male_blood-Unnamed_89

Genes (19): ATG2A, CYB561A3, DNAH1, DYNLL1, DZIP1L, FUS, GTPBP1, LAPTM4A, MAFK, MCM2, MED12, OLIG3, RPL9, SLFN5, TBCCD1, TMOD2, TRIM71, VAV3, ZFPM1
Column: 13293_2024_588_MOESM3_ESM.xlsx-male_blood-Unnamed_90

Genes (19): ACTN4, C18orf54, COL3A1, DNAH1, EFCAB14, FIG4, GLO1, IFT22, MAGEB4, MDM2, MRPS10, PDE11A, REEP3, RIMBP2, RPS2, SMIM14, TMEM201, TRIM28, UNK
Column: 13293_2024_588_MOESM3_ESM.xlsx-male_blood-Unnamed_91

Genes (19): ARRB2, COL15A1, DCP2, FAM171A1, HNRNPF, KIF14, KLHL11, MAP3K14, MEST, MKNK2, RTN2, SLC38A2, SPRY3, TET3, TMED4, TRPC4AP, TSPAN3, WAPL, ZFHX3
Column: 13293_2024_588_MOESM3_ESM.xlsx-male_blood-Unnamed_92

Genes (19): ARHGEF25, ATP6V1A, BAD, CCL5, COL1A1, GDF11, GJC1, HEXIM1, LIX1L, MAP3K11, MIGA2, NR3C1, PLXNA3, RBM12B, RBM24, RHOV, TRIM65, VPS53, ZBTB7A
Column: 13293_2024_588_MOESM3_ESM.xlsx-male_blood-Unnamed_93

Genes (19): ABHD3, APLN, CARS1, COL1A2, DLC1, DRAM1, DST, EPHB3, GDI2, HDAC2, JAKMIP3, JAZF1, MMP12, RBBP6, SAMD12, SIX1, SLC25A15, ZC3HAV1, ZCCHC3
Column: 13293_2024_588_MOESM3_ESM.xlsx-male_blood-Unnamed_94

Genes (19): ACAP2, DNAJA4, ELAPOR2, GARS1, H2AC7, IGF1R, KLF9, MAP3K8, MED18, MMP14, NME6, PCNP, PGPEP1, SIVA1, SLC1A5, SNX8, TTC9C, ZBTB34, ZFC3H1
Column: 13293_2024_588_MOESM3_ESM.xlsx-male_blood-Unnamed_95

Genes (18): ABCC1, ARID2, CCNT1, CD96, CSGALNACT1, FAM177A1, GARRE1, H2AC17, IGF2, IGF2BP3, MAGEL2, NUFIP2, ORMDL1, PFAS, STAT2, TMEM109, TMEM130, ZFP64
Column: 13293_2024_588_MOESM3_ESM.xlsx-male_blood-Unnamed_96

Genes (17): CCDC110, CLTC, FCHO2, H4C3, INSIG1, MID1IP1, MSH3, NPDC1, NSD1, PLGRKT, PPIL3, RIMKLA, SSBP2, TGOLN2, TMEM201, VWA5A, ZNF275
Column: 13293_2024_588_MOESM3_ESM.xlsx-male_blood-Unnamed_97

Genes (18): ABHD5, APOL6, BTD, CCNL1, CSNK1A1, FIGNL1, GNB5, H2AC11, HEMK1, IVD, MYO5A, OTUD5, PATZ1, RAB10, RABL3, SERINC5, TEF, TXLNA
Column: 13293_2024_588_MOESM3_ESM.xlsx-male_blood-Unnamed_98

Genes (17): AGTRAP, ATP13A4, CYFIP2, DSG2, FRMD3, IFNE, KIF2C, LBR, MCCC2, MDFIC, MOCS3, MYO6, PHF23, POLQ, RNASEH2B, TET3, TFRC
Column: 13293_2024_588_MOESM3_ESM.xlsx-male_blood-Unnamed_99

Genes (17): ASB16, CEP43, DPH3, EIF4EBP2, ETV3, FBXO45, JAKMIP3, KIF1C, MAZ, MYH15, NAIP, PLEKHG2, PODXL, POPDC2, TNFAIP3, TRIM11, VSIG1
Column: 13293_2024_588_MOESM3_ESM.xlsx-male_blood-Unnamed_100

Genes (17): AKAP11, ASPRV1, CCBE1, CENPO, COXFA4, EWSR1, FOXF2, FTCD, GARIN1A, GSDMA, MCM3, MKX, TBC1D15, TRIM65, TRPC4AP, UBE2L3, ZNF331
Column: 13293_2024_588_MOESM3_ESM.xlsx-male_blood-Unnamed_101

Genes (17): APEX2, B4GALNT4, CLPX, EHHADH, FTSJ3, GFPT1, KMT2A, LPIN3, NEDD9, NOM1, PANK3, PGM2L1, RRAS2, TMEM236, TPCN2, XPO1, ZNF829
Column: 13293_2024_588_MOESM3_ESM.xlsx-male_blood-Unnamed_102

Genes (17): ANKRD28, ATRAID, BCL11B, GNS, GPBP1, HNRNPA3, KDELR1, MMP2, MRPL30, NAA15, ORC4, PAPSS2, PLD6, POMGNT1, SAMD5, YES1, ZNF740
Column: 13293_2024_588_MOESM3_ESM.xlsx-male_blood-Unnamed_103

Genes (17): ABHD2, BBS5, C6orf132, CHST14, COIL, DDHD1, ELOVL6, GOLGA4, GXYLT1, MAST2, NPTX1, P4HA1, PIKFYVE, RBBP4, SLC47A1, SPATA13, U2SURP
Column: 13293_2024_588_MOESM3_ESM.xlsx-male_blood-Unnamed_104

Genes (17): CEP43, DYRK2, FAM193B, GSK3B, HAUS3, KLHL9, MATCAP2, METTL26, OGDH, POLR1F, SERPINE1, SLC46A3, SLC4A1, USP49, ZNF362, ZNF507, ZNF611
Column: 13293_2024_588_MOESM3_ESM.xlsx-male_blood-Unnamed_105

Genes (16): DCDC2, FRAT2, GM2A, GPR137C, GTF3C2, ORC4, PIGF, PRR14L, RASSF5, SEC23IP, SESN2, SNX4, SORCS2, STBD1, TMEM233, VWA7
Column: 13293_2024_588_MOESM3_ESM.xlsx-male_blood-Unnamed_106

Genes (17): C9orf78, CHRFAM7A, EPG5, FAHD1, GPN1, HDGF, HLCS, PEX13, PLAGL2, RAB43, RYBP, SEPTIN9, SLC25A41, SSC5D, ST6GALNAC3, TNFRSF10B, ZBTB38
Column: 13293_2024_588_MOESM3_ESM.xlsx-male_blood-Unnamed_107

Genes (17): ANKRD52, BSG, CLDN12, GRM6, HELLS, HSPA4L, LCLAT1, MSL2, PKM, POU5F1, SUMF1, TLN2, TMEM250, UBXN11, ZFYVE26, ZNF462, ZNF468
Column: 13293_2024_588_MOESM3_ESM.xlsx-male_blood-Unnamed_108

Genes (16): FKBP4, FRMD8, HNRNPA2B1, LURAP1L, MAP2K6, MMS22L, PDE4C, PKP2, SLC25A23, SLC5A2, TENM1, TMEM59, ZFP30, ZNF281, ZNF394, ZNF625
Column: 13293_2024_588_MOESM3_ESM.xlsx-male_blood-Unnamed_109

Genes (16): ADRA2B, ARHGAP12, DCTN5, FAM151A, FAM167B, HNRNPH1, KCNK6, NT5C2, POLE, PREPL, PXN, RPL34, SMIM10, SMUG1, STK4, UBN2
Column: 13293_2024_588_MOESM3_ESM.xlsx-male_blood-Unnamed_110

Genes (16): ANKRD50, CPLX2, CREB5, HNRNPL, IFT38, KATNB1, MAP4K2, MRM2, NLRP14, PARD6B, PDIK1L, POU2F1, PRKD3, STX1B, TMEM54, TTC9C
Column: 13293_2024_588_MOESM3_ESM.xlsx-male_blood-Unnamed_111

Genes (16): ARFGEF3, ATL3, FBXL16, FBXO44, IRF4, KIAA0232, MYPN, PPA1, PRC1, RASSF3, REL, SPINT3, STEEP1, TTLL12, ZNF440, ZNF678
Column: 13293_2024_588_MOESM3_ESM.xlsx-male_blood-Unnamed_112

Genes (16): BAZ2A, BEX5, C2orf15, CHAMP1, GLTP, ITGA2, MAPK3, NR1D2, NUP210, OSCP1, RHPN2, ROBO2, SZRD1, USH1G, ZBTB16, ZNF185
Column: 13293_2024_588_MOESM3_ESM.xlsx-male_blood-Unnamed_113

Genes (16): AGTPBP1, ALDH1L2, CEP164, DOCK7, HDAC5, INSIG2, JUNB, PTPRF, RIMKLA, ROCK1, SEMA3E, SLC66A2, SNX5, ULBP3, XRRA1, ZNF404
Column: 13293_2024_588_MOESM3_ESM.xlsx-male_blood-Unnamed_114

Genes (16): AKIP1, ANGEL1, ARPC5, CEP120, FBH1, HYCC2, IRS4, KIF5B, POFUT1, PRELID1, RAD9A, RNF149, RPS6KA3, SMOC1, SSH2, ZFP57
Column: 13293_2024_588_MOESM3_ESM.xlsx-male_blood-Unnamed_115

Genes (16): ANKRD42, ARIH2, B3GNT8, DSEL, GBP3, HLA-DRB1, KLC1, KPNA6, NSG2, PFKL, RBBP7, RPS6KB1, SNRNP48, SNX24, VPS28, ZNF284
Column: 13293_2024_588_MOESM3_ESM.xlsx-male_blood-Unnamed_116

Genes (15): C1D, CLIP1, CMTM4, DNAJC28, ERCC6L2, GTPBP2, MEF2A, NDUFS7, PDZRN4, PISD, RREB1, STUM, TMEM169, TNFSF8, ZFP1
Column: 13293_2024_588_MOESM3_ESM.xlsx-male_blood-Unnamed_117

Genes (15): CA13, CERCAM, CRCP, DSTYK, FZD2, HAX1, HSDL2, IMP4, MAP2K4, MEIS2, RPL36A, SFT2D2, SRSF2, SYNRG, ZNF584
Column: 13293_2024_588_MOESM3_ESM.xlsx-male_blood-Unnamed_118

Genes (16): C6orf47, CASP7, CEP85L, DMTF1, GDE1, HLTF, MACF1, MIPEP, MOB4, PLEK, PTAR1, SEMA4B, SLC25A45, SLC27A1, SRSF7, TIRAP
Column: 13293_2024_588_MOESM3_ESM.xlsx-male_blood-Unnamed_119

Genes (15): C6orf120, E2F1, IGFBP3, IKZF2, MKI67, NAA30, PEDS1-UBE2V1, PSG11, SAMHD1, SKI, SLC38A2, SLC6A5, SMC2, SNTB1, ZBTB46
Column: 13293_2024_588_MOESM3_ESM.xlsx-male_blood-Unnamed_120

Genes (16): APOE, CDC42EP1, EHD1, INSC, IRGQ, LRP10, MAN1A1, MED21, NUCLEOLIN, RBM12B, RRN3, RTL8A, SOX2, SRF, WDR82, WIPF3
Column: 13293_2024_588_MOESM3_ESM.xlsx-male_blood-Unnamed_121

Genes (16): BEND4, CASTOR2, COPZ1, EPHB1, FBXL19, GM2A, IRAK1, LEPROT, NUDT19, SHE, SOX9, TBCA, TOR1AIP1, YBX1, ZC3H12D, ZNF264
Column: 13293_2024_588_MOESM3_ESM.xlsx-male_blood-Unnamed_122

Genes (16): BCL2L11, BCOR, CDCA7, FGF3, GOLGA8A, METTL27, OLR1, RSL1D1, SAMD5, SOX11, TMF1, UQCRFS1, ZDHHC9, ZNF417, ZNF554, ZNF805
Column: 13293_2024_588_MOESM3_ESM.xlsx-male_blood-Unnamed_123

Genes (16): ARFGEF2, CALHM5, DDX19B, DPY19L3, EEIG1, GTF2IRD2B, METTL21A, MYB, OSBP, RETSAT, RGS17, RPS9, RRP1B, SPTBN1, TRIO, USP48
Column: 13293_2024_588_MOESM3_ESM.xlsx-male_blood-Unnamed_124

Genes (16): ADAMTS8, ATP8B3, DIP2A, E2F1, ENDOD1, ESM1, FIGN, MAPKBP1, MT-ND6, PAFAH1B1, SEC22A, TGFBI, TUB, ZBTB34, ZNF772, ZNF805
Column: 13293_2024_588_MOESM3_ESM.xlsx-male_blood-Unnamed_125

Genes (16): ADGRL1, AP3M1, CCND1, CUEDC1, FBXW8, LAX1, MTPAP, PAFAH1B2, PTGS2, RDH10, SAMD12, SH3D19, TBC1D1, TSPAN6, TUBG1, ZNF12
Column: 13293_2024_588_MOESM3_ESM.xlsx-male_blood-Unnamed_126

Genes (16): AKIRIN1, C1orf226, CDKN1A, GCN1, LIF, PDE3A, PUM2, RNF11, SDAD1, SYNM, TMEM41B, TPM3, UBXN2A, VEZT, ZNF136, ZNF704
Column: 13293_2024_588_MOESM3_ESM.xlsx-male_blood-Unnamed_127

Genes (16): ADI1, APOL1, BKGD, CDKN1B, EIF6, FAM110C, HDAC4, LENG9, PGM3, PSAPL1, SRGAP2, TVP23C, WDR82, YES1, ZBTB7A, ZNF180
Column: 13293_2024_588_MOESM3_ESM.xlsx-male_blood-Unnamed_128

Genes (16): ATP6V1E2, CHCHD4, ETNK1, GSKIP, H2AX, LAMC1, MACF1, PDE12, PNMA2, PPIF, PPP6C, SOCS5, SPCS1, USP7, ZBTB25, ZNF669
Column: 13293_2024_588_MOESM3_ESM.xlsx-male_blood-Unnamed_129

Genes (16): CCND2, CLGN, DEK, EHD3, IGF2BP1, INKA2, KMT2D, NAGK, NID1, NNT, SLC8A1, SRGN, TMLHE, TTL, ZNF549, ZNF566
Column: 13293_2024_588_MOESM3_ESM.xlsx-male_blood-Unnamed_130

Genes (16): ACER3, AKAP1, CAPRIN2, CD274, COMMD2, GK5, GNG7, H4C4, MTR, PCDH11X, PRKACB, PTP4A2, RAB21, TNPO3, TSR1, ZBTB37
Column: 13293_2024_588_MOESM3_ESM.xlsx-male_blood-Unnamed_131

Genes (16): CORO1C, FZD6, H2AC11, KIF2A, MAML3, MAPK6, NFE2L1, NME1, PHF19, PPME1, RPL7L1, SLC25A37, STEEP1, TRRAP, ZNF415, ZNF701
Column: 13293_2024_588_MOESM3_ESM.xlsx-male_blood-Unnamed_132

Genes (16): CD4, CNOT6, FZD7, GINS2, H4C15, LAX1, MMP3, NME4, NRIP3, PANX1, PRDM10, PSMD10, SALL3, SMTNL2, TMEM126B, TTF2
Column: 13293_2024_588_MOESM3_ESM.xlsx-male_blood-Unnamed_133

Genes (16): CTNND1, CYCS, ERF, FEM1C, GGCX, MTX3, PLEKHB2, PPM1D, PTPN4, RNF14, SYT11, TMEM63C, TNFRSF11A, TWF1, ZNF385A, ZNF844
Column: 13293_2024_588_MOESM3_ESM.xlsx-male_blood-Unnamed_134

Paper: PMC10832236 (part 4 of 9)
